Paper: PMC11605010
Source: Rummagene, which extracts columns of genes from supplementary tables. Genes are given as human symbols even where the study used another organism, and not in the table's order.

Column: 41537_2024_533_MOESM1_ESM.pdf-10-ZNF311
Genes (9): OR11A1 OR12D3 OR14J1 OR2J2 OR2W1 OR5V1 TRIM27 UBD ZNF311

Column: 41537_2024_533_MOESM1_ESM.pdf-23-TMEM110
Genes (7): GGT7 GSS ITIH4 NCOA6 PBRM1 STAB1 STIMATE

Column: 41537_2024_533_MOESM1_ESM.pdf-24-TRPC4AP
Genes (8): AHCY DYNLRB1 GSS ITCH NCOA6 NT5DC2 PIGU STAB1

Column: 41537_2024_533_MOESM1_ESM.pdf-49-RP4-
Genes (6): AHCY EDEM2 GGT7 ITCH NCOA6 TRPC4AP

Column: 41537_2024_533_MOESM1_ESM.pdf-50-EDEM2
Genes (6): AHCY EDEM2 FES GSS ITCH PIGU

Column: 41537_2024_533_MOESM1_ESM.pdf-51-ITCH
Genes (6): AHCY DYNLRB1 GSS ITCH MYH7B TRPC4AP

Column: 41537_2024_533_MOESM1_ESM.pdf-52-TRPC4AP
Genes (7): CENPM EDEM2 GSS ITIH4 MYH7B SFMBT1 TRPC4AP

Column: 41537_2024_533_MOESM1_ESM.pdf-64-PLCL1
Genes (5): ANKRD44 PLCL1 RFTN2 SATB2 SPATS2L

Column: 41537_2024_533_MOESM1_ESM.pdf-68-Gene
Genes (18): ANKRD44 APOM ARL3 C4A C4B CCHCR1 CYP21A2 HLA-DQB1 IER3 ITIH3 NEU1 PBX2 PSMA4 RNF5 SF3B1 TUBB VARS2 WDR6

Column: 41537_2024_533_MOESM1_ESM.pdf-69-MAIP1
Genes (21): ALG12 ARPC3 CEBPZ CRELD2 CYP2D6 FAM216A ILRUN ITIH3 KCTD18 MICA MICB NAGA NT5C2 NTN5 PPFIA4 PRRC2A PRRT1 SF3B1 SH2B3 SKI VARS2

Column: 41537_2024_533_MOESM1_ESM.pdf-70-MAPKAPK5-_AS1
Genes (14): BAG6 BRD2 C4A GUCY1A1 HLA-DMA ILRUN LY6G6C MYH7B NAGA PLPP3 SIPA1 STN1 VPS29 WBP2NL

Column: 41537_2024_533_MOESM1_ESM.pdf-71-HLA-DMA
Genes (12): AGER ARPC3 ATF6B C4A C4B CYP21A2 FAM216A INO80E NEU1 PBX2 PCCB PSORS1C1

Column: 41537_2024_533_MOESM1_ESM.pdf-72-HLA-DMB
Genes (16): BRD2 C4A C4B CYP21A2 ESAM FLOT1 GLT8D1 GNL3 HLA-DMA INO80E ITIH3 MICA MICB NT5C2 TUBB WBP2NL

Column: 41537_2024_533_MOESM1_ESM.pdf-73-VARS2
Genes (18): ABCB9 APOM BAG6 C4A CCHCR1 CYP21A2 GATAD2A HLA-DMA HLA-DQB1 MAU2 MTRFR NEK4 NEU1 NT5C2 PBX2 PRRC2A RNF5 VARS2

Column: 41537_2024_533_MOESM1_ESM.pdf-74-HLA-C
Genes (20): ANAPC7 ARL3 ARPC3 BAG6 C4A C4B CYP21A2 FAM216A FLOT1 GATAD2A GNL3 HLA-DMA ITIH1 ITIH3 LY6G6C NEK4 NT5C2 PRRC2A TRIM10 VARS2

Column: 41537_2024_533_MOESM1_ESM.pdf-75-VPS29
Genes (18): ABCB9 AGER APOM CYP21A2 FLOT1 GATAD2A GNL3 MAP1LC3A MICB NEU1 NPTXR PBX2 PRSS16 PSORS1C1 SF3B1 ZKSCAN4 ZSCAN16 ZSCAN23

Column: 41537_2024_533_MOESM1_ESM.pdf-76-ARL6IP4
Genes (20): AIF1 BAG6 C4A CSNK2B DDAH2 GATAD2A HSPA1B HSPA1L INO80E LPAR2 LY6G5C LY6G6C MTRFR NRBP2 PRRC2A RPS17 SNAP91 TRIM10 VARS2 VWA7

Column: 41537_2024_533_MOESM1_ESM.pdf-77-C4B
Genes (7): AGER C4A CYP2D6 HLA-DQB1 MLN NAGA RNF5

Column: 41537_2024_533_MOESM1_ESM.pdf-473-ARPC3
Genes (6): ANAPC7 ARL3 ARPC3 NT5C2 STN1 VPS29

Column: 41537_2024_533_MOESM1_ESM.pdf-475-ARL3
Genes (5): ANAPC7 ARL3 NT5C2 RPS17 STN1

Column: 41537_2024_533_MOESM1_ESM.pdf-476-ANAPC7
Genes (7): ANAPC7 ARL3 ARPC3 NT5C2 PCCB RPS17 VPS29

Column: 41537_2024_533_MOESM1_ESM.pdf-477-NT5C2
Genes (7): ANAPC7 ARL3 ARPC3 INO80E MYH7B STN1 VPS29

Column: 41537_2024_533_MOESM1_ESM.pdf-478-ANAPC7
Genes (7): ARL3 ARPC3 INO80E MYH7B NT5C2 RPS17 STN1
